Paper: PMC4267666
Source: Rummagene, which extracts columns of genes from supplementary tables. Genes are given as human symbols even where the study used another organism, and not in the table's order.

Column: gku885.nxml--Gene
Caption: in the cancer-related genes. The results of the inferred aberrations are summarized in Table **2**  Genome, transcriptome and epigenome in selected cancer-related genesEGFRKRASNRASMYCERBB2METTP53CDKN2ACDKN1ASTK11KEAP1NF1SMARCA4ARID1ARET
Genes (15): ARID1A CDKN1A CDKN2A EGFR ERBB2 KEAP1 KRAS MET MYC NF1 NRAS RET SMARCA4 STK11 TP53
